Paper: PMC12222898
Source: Rummagene, which extracts columns of genes from supplementary tables. Genes are given as human symbols even where the study used another organism, and not in the table's order.

Column: 43856_2025_964_MOESM1_ESM.pdf-1-Protein
Genes (18): PROS1 C3 APOC1 F9 APOA1 APOH VTN C7 CFB C2 APOD APOC4 FGB APOC3 CETP APOM APOC2 C4BPA

Column: 43856_2025_964_MOESM3_ESM.xlsx-Sheet1-variable
Genes (265): APMAP ITIH2 KRT1 LRG1 HGFAC C3 PIGR KRT9 APOC2 LDHA C5 CFI KRT10 LCAT FCGBP GPLD1 CHL1 SERPINA5 MMP2 APOH MST1 TUBB1 ITGB3 RBBP9 FLNA TNXB CCDC126 MASP2 ACTN1 IGFBP3 FBLN1 VCL UQCRB APOC4 DBH GAPDH SAA1 MAN1C1 PRDX6 CPN1 FAH F5 GGH CRP TPM4 IGFALS NRP1 C1S CDH13 CFH F9 APOM SAA4 PCYOX1 GPX3 S100A8 CD44 PFN1 ENPP2 BCHE LTBP1 LYZ SERPINA4 HBB PVR ADAMTS13 MYH9 PON1 SERPINF2 TUBA4A GC PRDX2 TAGLN2 PROZ ICOSLG SERPINA6 C4BPB AGT LBP F12 CPN2 MBL2 F11 CD5L SPP2 F2 A1BG AZGP1 MASP1 C6 SERPING1 C7 ITIH1 A2M CFHR4 ADIPOQ VTN PEPD APOC1 PROS1 AMBP PPBP C8G CETP ITIH4 GP1BA PKM TPM3 SFTPB TNC KLKB1 COLEC11 VCAM1 HABP2 CSF1R SCGB3A2 SERPINA7 C4B HPX ECM1 CRTAC1 APOA4 RBP4 TTR LAMP2 SELENOP B2M C4BPA CTSD CA1 SERPINA1 JCHAIN CDH5 ENO1 TUBB RNASE4 TLN1 HSPG2 BTD APOA5 AFM CST3 APOE ETFDH CFP SERPIND1 SOD3 GLIPR2 C9 C1R CP CD14 PZP S100A9 CFB LUM CKM ITIH3 DPEP2 COLEC10 C8B F13B AOC3 ALB CFL1 IGFBP6 ATRN HP FERMT3 CNDP1 HRG PI16 CAMP PLXDC2 C1RL THBS4 FGA SAA2 HPR CPB2 APOL1 PARVB CFD LPA SERPINF1 HBD TGFBI APOA2 VNN1 PLG THBS1 F13A1 FETUB PLTP C1QB C2 SHBG ITGA2B PROC C8A SERPINA3 ALDOB VWF PRSS3 CLU HBA1 ACTBL2 PGLYRP2 COMP F10 APOC3 TF PRG4 CA2 LGALS3BP GSN TFRC FCN2 RNF123 SERPINC1 C1orf56 FGB CLEC3B SERPINA10 LYVE1 MAN1A1 ORM2 YWHAZ LILRA3 LDHB APOD LCP1 ANPEP TUBA1C ALDOA BLVRB HLA-A KNG1 HSPA5 QSOX1 CAT APOB VASN AHSG SELL PCSK9 C4A APCS CCT6A C1QC B4GALT1 CFHR2 FCN3 MYL6 ORM1 IL1RAP APOA1 PON3 EFEMP1 FGG F7 PCOLCE FN1 CALD1 FGL1

Column: 43856_2025_964_MOESM4_ESM.xls-figure_1b-genes
Genes (82): ADIPOQ SAA1 LGALS3BP COLEC11 FAH SERPIND1 ALB KNG1 FGB PIGR F10 SERPINF2 LBP GSN APOC3 CFP PON1 S100A9 PON3 GLIPR2 C4BPA ITIH3 ATRN PCOLCE APOD CETP APOA5 APOC4 FGA CRP APOH BTD APOM CTSD C1S CSF1R APOA1 C8G CRTAC1 COLEC10 MAN1A1 CDH13 CLEC3B APOA4 BCHE FCGBP SHBG C7 F11 HSPA5 ORM2 F9 VTN CFH APCS FGG SERPINF1 SERPINA10 C1RL HP C2 C5 CFB AFM C1QB C1QC CFI PROC C8A QSOX1 GGH APOC2 C6 HPX ETFDH PRG4 C3 AMBP C1R C9 PROS1 S100A8

Column: 43856_2025_964_MOESM4_ESM.xls-figure_1c-source
Genes (26): C1QB FGG APOC3 C8A C2 APOA1 CFH C5 C1QC CFB SERPINF2 APCS C7 C6 APOA4 VTN CFP APOC2 C8G APOH FGB APOA5 CFI APOM CRP C1S

Column: 43856_2025_964_MOESM4_ESM.xls-figure_1c-target
Genes (24): C4BPA C1QB C1R C6 C5 C9 SERPINF2 APOC4 CRP APOA5 FGA FGB APOM C8A C3 PON1 APOA4 C8G APOC3 CFP CFB CFH APOH C1QC

Column: 43856_2025_964_MOESM4_ESM.xls-figure_1d-genes
Genes (10): CDH13 SHBG C3 MMP2 CFB VTN CLEC3B GSN CETP CRTAC1

Column: 43856_2025_964_MOESM4_ESM.xls-figure_2b-gene_name
Genes (50): PIGR COLEC10 PON3 FGA PROC F10 C3 APOH HP SAA1 APOA1 ALB KNG1 SERPINF2 PON1 AFM C9 C2 ORM2 BCHE ITIH3 HPX CFH C6 SERPIND1 SERPINA10 COLEC11 SHBG CFB APOA5 LBP VTN APOM CRP APCS C5 APOA4 FGB F11 APOC4 CFI FGG APOC2 C8G C8A APOC3 PRG4 AMBP C4BPA F9

Column: 43856_2025_964_MOESM4_ESM.xls-figure_3e-genes
Genes (46): VTN ITIH3 C1S PROS1 SERPIND1 APOC2 PCOLCE PRG4 F10 FGB FGG C8G PROC C4BPA FAH S100A8 ORM2 GGH LGALS3BP F9 C6 C1RL CFI HPX HP KNG1 SAA1 CFP MAN1A1 PIGR C2 CRP S100A9 APCS C1R CFH C3 LBP APOC3 FGA CFB SERPINA10 C5 APOC4 SERPINF1 C9

Column: 43856_2025_964_MOESM4_ESM.xls-figure_5c-feature_name
Genes (34): AOC3 IGFALS ALDOB APOC2 SHBG CETP PEPD BTD C1QC FCGBP APOA4 CFI SAA1 C7 APOM CPN2 PROS1 APOC4 C3 QSOX1 GSN B4GALT1 LYZ VTN APOA5 APMAP C8A APOC3 ITIH3 GPLD1 ATRN C2 CPB2 PIGR
